Source: Rummagene, which extracts columns of genes from supplementary tables. Genes are given as human symbols even where the study used another organism, and not in the table's order.

Genes (18): EPHB4, SEMA3G, FLRT3, EPHB1, EFNB2, UNC5B, NTN4, SEMA4C, SEMA3F, PLXNA3, ROBO1, EFNA2, SEMA7A, EFNA4, NRP2, SLIT2, FLRT2, SLIT3
Column: fphys-10-00224.nxml--Symbol
Caption: and quantitative measurements of mRNA levels were performed using the Assays-on-Demand gene expression products (**Table 2**)  Assay-on-demands used in qPCR measurementB2MFLRT3FLRT2UNC5BVEGFR-1VEGFR-2VEGFR-3

Genes (6): FLRT2, FLRT3, UNC5B, FLT4, FLT1, B2M
Column: fphys-10-00224.nxml--Gene

Paper: PMC6423482
